Source: Rummagene, which extracts columns of genes from supplementary tables. Genes are given as human symbols even where the study used another organism, and not in the table's order.

Genes (377): BACH1, BACH2, MYNN, VEZF1, WT1, RBAK, NFYA, PRDM14, JUN, ZNF263, TFDP1, SOX5, HNF4A, TP73, REL, KLF6, JUNB, STAT5B, IKZF5, KDM2B, ZNF316, KLF4, KLF9, MAFG, SMAD5, SOX17, FOXP3, ZNF490, FLI1, ETV5, ZFP1, EGR1, YY1, ZNF146, NR1H3, FOXO1, ZBTB42, BATF3, ZFP64, ARNT, MECOM, BCL11A, ZNF280A, OSR2, CTCFL, GATA6, MECP2, NFIB, IRF3, SIX2, PAX7, FOXK2, ETV1, ZNF3, TCF12, TET3, TBX5, ESR1, ZNF317, E2F7, EPAS1, TBX2, ZBTB20, BPTF, RBPJ, ZNF652, RXRB, NR2C2, EBF1, ZNF554, CEBPB, MLX, NRF1, BMAL1, MYB, BATF, TAL1, ZBTB6, MAF, KLF15, HOXC5, FOXO3, CLOCK, CDX2, E2F4, AHR, ZNF701, SPI1, GLIS1, NKX3-1, SCRT2, ZNF217, ESRRA, FOSB, STAT6, ZNF680, IKZF2, ZNF274, PLAG1, TLX1, ZBTB17, FEZF1, FOXA3, ERG, ZBTB48, PAX5, OTX2, PKNOX1, ELF4, STAT2, ZNF444, HOXA9, FOXA2, ELK3, ETV2, NFE2, ATF7, POU2F1, ESR2, TFEB, ARID3A, SRF, ZNF467, TCF3, HNF1A, ZNF574, PBX1, IRF4, STAT1, THAP11, GRHL2, PBX3, JUND, DUX4, REST, EGR2, E2F6, PAX3, ZKSCAN1, TRPS1, HIC1, ZFX, TCF7L2, SOX13, TEAD1, PATZ1, HES2, ZEB2, HNF1B, STAT3, HOXA6, NFIC, ZNF778, GATA1, ZNF768, EBF3, ZNF143, E4F1, SMAD1, STAT5A, NEUROG2, PBX4, MYF5, SP2, HMG20A, ELK4, MYRF, MYBL2, SPDEF, KLF10, VDR, LYL1, NFKB2, ZNF486, USF1, ATF4, CREB1, ZSCAN22, PDX1, GATA3, ZNF792, ZFHX3, RUNX1, ZBTB33, HOXC9, SNAI2, OVOL2, EHF, POU5F1, ERF, MXI1, SOX2, THRB, EOMES, NKX2-5, ZNF184, ZNF384, ZBTB2, BHLHE40, KLF5, RELA, ZNF18, TCF4, TFAP2A, ZNF770, LEF1, ZNF449, BCL6, TCF7L1, EGR3, NFKB1, NFATC3, ZNF341, PROX1, ELF3, MITF, NFYC, USF2, RUNX3, MYC, CTCF, NEUROD1, XBP1, MYOG, ONECUT2, SP4, ELF1, CEBPA, HEY1, ASCL2, AR, NR1H2, KLF1, MYCN, PBX2, RXRA, NFIA, MAX, TFE3, SOX4, PPARG, ZNF24, SOX9, RELB, TP53, TFAP4, PRDM6, MSC, GATA2, HMGA1, E2F8, CREM, HIF3A, SCRT1, PHOX2B, HOXB13, POU3F2, ZBTB16, KLF16, RARG, ZBTB7A, MEIS2, ASCL1, MEIS1, KLF11, ZNF35, NFE2L2, ZNF264, NR3C1, SIX5, ZIC2, FOS, FOXH1, ZNF580, MBD2, ISL1, FOXK1, NR2F1, NANOG, PPARD, TBX21, MEF2C, IRF2, ZBTB26, HLF, NR4A1, TFAP2C, PITX3, ETV6, RFX5, ZNF121, E2F1, ATF3, RFX1, ETV4, GFI1, SP5, NR5A2, PGR, HIF1A, ZFHX2, ZSCAN16, IRF1, ZNF382, HMBOX1, HSF1, MAFF, MEF2B, ZBTB14, FOXA1, TEAD3, STAT4, ATF2, NFATC1, MEF2A, CEBPG, SOX6, NR2F2, PRDM9, NKX2-1, SP7, HOXA2, HES1, GATA4, TBP, ETS1, GFI1B, HNF4G, CEBPD, GMEB2, TBXT, YY2, MAFK, SMAD4, ZEB1, TEAD4, GABPA, HOMEZ, MIXL1, TWIST1, ZBTB11, ZSCAN9, SP1, PRDM1, FOXM1, MNT, FOSL1, DDIT3, GLIS2, ZNF335, FOSL2, MAZ, SREBF2, GLIS3, CXXC1, RUNX2, RARA, TP63, BCL11B, MYOD1, POU2F2, IKZF1, SPIB, ZNF324, SETDB1, NFIL3, KMT2A, HAND2, TCF7, ZNF22, SMAD3, ATF1, ZIM3, NR2F6, ZSCAN4, FOXP1, ZFP42
Column: 41467_2022_35076_MOESM7_ESM.xlsx-Sheet1-TF; 41467_2022_35076_MOESM16_ESM.xlsx-Sheet1-TF_name
Caption: 191 MBC cfDNA ULP-WGS samples for 377 TFs in the Gene Transcription Regulation Database (GTRD)**4**  Dataset 4

Paper: PMC9719521
